Paper: PMC9065258
Gene lists read by software from the paper's tables and supplementary files (Rummagene). Names were converted to human gene symbols, whatever the organism studied; row order is not kept.

Column: fimmu-13-822995.nxml--Marker
Caption: markers used to identify MPs from e.g. platelets, endothelial cells or leukocytes (36) ( **Table 1**)  Markers used to classify the cellular origin of MPsCD31(CD42 neg)*CD51**CD54**CD62**CD105*CD144CD146CD41CD41aCD42aCD42bCD61CD142CD45CD11bCD14CD16CD15CD66bCD3CD8CD4CD25CD19
Genes (14): CD14, CD19, CD4, CD8A, CDH5, CEACAM8, F3, FUT4, GP9, ITGA2B, ITGB3, MCAM, PECAM1, PTPRC
